Source: Rummagene, which extracts columns of genes from supplementary tables. Genes are given as human symbols even where the study used another organism, and not in the table's order.

Genes (13): ACP5, TYROBP, CTSK, FOS, SPI1, CLCN7, OSTM1, TRAF6, SRC, TNFRSF11A, CSF1, TNFSF11, MITF
Column: cimb-45-00089.nxml--Gene
Caption: twenty distinct mutations have all been identified in mice, and they are all recessive. **Table 1**  Mutations in human osteopetrosisM-CSFC-FMSc-fosPU.1RANKRANKLMITFNF-kB1/2TRAF6DAP12TRACPCLCN7Cathepsin KItgβ3OSTM1c-srcTCIRGI

Genes (9): SPI1, TYROBP, TNFRSF11A, CLCN7, TRAF6, TNFSF11, CSF1R, MITF, OSTM1
Column: cimb-45-00089.nxml--Protein

Paper: PMC9954968
